Paper: PMC12391868
Gene lists read by software from the paper's tables and supplementary files (Rummagene). Names were converted to human gene symbols, whatever the organism studied; row order is not kept.

Column: skaf227_suppl_supplementary_materials_1.docx-1-Genes
Genes (7): SLC9A2, ACAT1, BDH1, HMGCL, GAPDH, SLC9A3, HMGCS2

Column: skaf227_suppl_supplementary_materials_1.docx-2-Items; skaf227_suppl_supplementary_materials_1.docx-3-Gene_name; skaf227_suppl_supplementary_materials_1.docx-4-Gene_name; skaf227_suppl_supplementary_materials_1.docx-5-Gene_name
Genes (6): SLC9A3, ACAT1, SLC9A2, HMGCS2, BDH1, HMGCL
